Source: Rummagene, which extracts columns of genes from supplementary tables. Genes are given as human symbols even where the study used another organism, and not in the table's order.

Genes (68): APOL1, APOL3, BATF2, BST2, CASP1, CASP4, CCL17, CCL2, CCL3, CCL4, CCL5, CXCL10, CXCL11, DHX58, GBP1, GBP3, GBP4, GBP5, GBP7, HERC5, HLA-B, IDO1, IFI16, IFI27, IFI30, IFI44, IFI44L, IFI6, IFIH1, IFIT1, IFIT2, IFIT3, IFIT5, IFITM1, IFITM2, IFITM3, IFNB1, IFNL1, IFNL2, IFNL3, IFNL4, IL4I1, IL6, IRF1, IRF7, IRF9, ISG15, LAMP3, MX1, MX2, NEURL3, OAS1, OAS2, OAS3, OASL, PARP10, PARP14, RIGI, RSAD2, RTP4, SAMD9, SAMHD1, SLC15A3, STAT1, THEMIS2, TLR3, TNF, UBA7
Column: pbio.3002381.s008.xlsx-Figure_6D-Gene
Caption: 0.001, ****p < 0.00001. Numerical data plotted can be found in the Supporting information: **S1 Data**  All figures’ data.Excel file containing all the numerical values plotted in each graph including all replicates, mean, standard deviation, and standard error of the mean. Each sheet in the excel file is named after the figure the numerical values belong to.(XLSX)  Click here for additional data file

Paper: PMC10695362
